Gene lists read by software from the paper's tables and supplementary files (Rummagene). Names were converted to human gene symbols, whatever the organism studied; row order is not kept.

Genes (5): ACTB, PROK1, PROK2, PROKR1, PROKR2
Column: 43032_2025_Article_1802.nxml-Table_1-Symbol

Genes (6): ACTB, HOXA10, PROK1, PROK2, PROKR1, PROKR2
Column: 43032_2025_Article_1802.nxml-Table_2-Group_1_Endometrial_polyps; 43032_2025_Article_1802.nxml-Table_3-Group_2_Myoma_uteri

Paper: PMC11870916
